Gene lists read by software from the paper's tables and supplementary files (Rummagene). Names were converted to human gene symbols, whatever the organism studied; row order is not kept.

Genes (6): COQ6, PDSS2, COQ2, COQ5, COQ7, PDSS1
Column: mmc1.docx-3-Primers
Caption: Multimedia component 1

Paper: PMC8274332
